Gene lists read by software from the paper's tables and supplementary files (Rummagene). Names were converted to human gene symbols, whatever the organism studied; row order is not kept.

Genes (84): ABI2, AKAP8, ALPK3, APOLD1, AREL1, ARMC8, ARPC5L, ASPH, BLCAP, CLK2, COX10, COX5A, DIDO1, DLAT, DNPEP, DPYSL4, E2F6, EFEMP1, EML5, FABP3, FKBP4, GADD45GIP1, GHITM, GLRX3, H2AZ2, HERPUD1, HIF1AN, HLA-DRB1, HSPB7, KDM5C, KPNB1, KRT8, MAT2A, MAX, MECP2, METAP1, MPC1, MRPL33, MRS2, MTMR9, NDST1, NDUFS3, NELFB, NMT1, NOL7, NQO2, NUDT15, PANK2, PCCB, PCDH7, PDE4DIP, PDHA1, PDLIM5, PDXDC1, PGS1, PPFIA4, PRDM2, RAB27A, RAB40B, RASL11B, RBPMS, RHBDF1, RO60, SCHIP1, SDHC, SLC25A12, SLC25A4, SORBS2, SRSF5, SUPT20H, TIMM23, TMEM161A, TMEM43, TRIP10, UBE2G1, UBN1, UQCC1, UQCRFS1, USP13, WBP4, YLPM1, ZNF219, ZNF384, ZNF672
Column: 8737649.f2.docx-0-Gene_Symbol

Genes (32): AATF, ABI2, ALPK3, ARMC8, DLAT, DUSP14, EEF1D, EHD1, EML5, HIF1AN, HIPK1, HSPB7, LPIN1, MECP2, MNAT1, NDUFS3, NGRN, PCDH7, PDLIM5, PRDM2, RANBP10, RNF216, SCHIP1, SIRT5, SORBS2, SUPT20H, TAX1BP1, TRIM44, WBP4, WEE1, YWHAQ, ZNF91
Column: 8737649.f2.docx-1-Gene_Symbol

Genes (10): ARPC5L, CDC42, HIPK1, ING1, NMT1, PCDH7, RALGAPB, TARDBP, TNPO2, UQCC1
Column: 8737649.f2.docx-2-Gene_Symbol

Genes (25): AKAP8, COX10, COX5A, DLAT, DLST, FKBP4, GADD45GIP1, GHITM, HSPB7, MECP2, MPC1, MRPL33, MRS2, NDUFS3, NMT1, NOL7, PANK2, PCCB, PDHA1, PGS1, SDHC, SLC25A12, TIMM23, UQCC1, UQCRFS1
Column: IJG2017-8737649.nxml--Gene_symbol
Caption: gene ontology category “mitochondrion” for let-7c-5p and miR-155-5p downregulated targets, with a cluster of **2**  Targets of miR-155-5p significantly downregulated in DS hearts and belonging to gene ontology cellular component category “mitochondrion.” Eight genes were observed instead of the expected 2.34 genes with P < 0.00001DLATHSPB7LPIN1MECP2NDUFS3NT5CSIRT5YWHAQ

Genes (8): DLAT, HSPB7, LPIN1, MECP2, NDUFS3, NT5C, SIRT5, YWHAQ
Column: IJG2017-8737649.nxml--Gene_Symbol

Paper: PMC5605795
